Paper: PMC9893525
Source: Rummagene, which extracts columns of genes from supplementary tables. Genes are given as human symbols even where the study used another organism, and not in the table's order.

Column: 7219794.f10.docx-0-gene
Caption: Table S5: differentially expressed genes (DEGs) between the high- and low-risk subgroups  Click here for additional data file
Genes (237): ACHE, ADAM8, ADH1C, AGAP9, AGER, AIM2, AKR1B10, AMY2B, ANGPTL8, ANKRD2, ANO9, APCDD1L, APOA1, APOA2, APOC3, APOH, AQP9, ARHGAP33, ATAD3B, ATG16L2, AURKB, BASP1, C1QL1, C1QTNF12, C4BPA, C8G, CAPS, CCL19, CCL20, CCL21, CCN5, CCNL2, CD177, CD79A, CDC20, CDK5RAP3, CENATAC, CFTR, CHTF18, CLCNKA, CLIC5, CLMB, CLMP, CNFN, COL7A1, CPNE7, CRYBB3, CRYGS, CSAD, CTXN3, CUBN, CXCL1, CXCL13, CXCL2, CYP17A1, CYSRT1, DNER, DOC2A, EGR1, EGR3, EME2, F2, F3, FAM193B, FAM24B, FLNC, FLRT3, FOSB, FREM2, FST, FXYD4, G0S2, G6PC1, GABBR1, GABRE, GADD45G, GALNT17, GFPT2, GHR, GLI4, GNRH1, GOLGA8A, GOLGA8B, GPR15LG, GPRC5A, GSDMB, HAGHL, HAVCR1, HHATL, HJURP, HMGCS2, HP, HSD11B1, HSF4, HSH2D, HSPG2, IGF2BP2, IGFBP1, IL1R2, IL20RB, IL6, INPP5J, IRF9, ITIH2, ITIH3, ITPKA, KAT2A, KCNN4, KIFC2, KL, KLK4, LBP, LCAT, LIX1, LMNTD2, LRP2, LTB4R, LUC7L, MAMDC4, MAPK15, MAT1A, MELTF, MFAP2, MFSD2A, MICALL2, MISP, MLLT11, MMP12, MMP9, MOCOS, MS4A14, MSC, MT1X, MT3, MYBL2, MYH8, MZB1, NAPSA, NDUFA11, NFKBIZ, NICOL1, NMU, NPEPL1, NPIPB15, NPR3, OCLN, OLIG1, ORM1, ORM2, P3H3, PABPC1L, PABPN1, PADI3, PAGE5, PAIP2B, PAQR6, PBX4, PCDHGA9, PCK1, PDCD1, PGGHG, PI3, PILRB, PIP, PKP3, PLA2G2A, PLA2G2D, PLA2G4F, PLA2G6, PLG, PPDPFL, PPP1R1A, PRR15L, PSTPIP1, PTGES, PTPRN, PTTG1, PVALB, RAC3, REC8, RHBG, RHCG, RHPN1, RNF207, RSRP1, S100G, SAA1, SAA2, SCD5, SCNN1D, SCNN1G, SEC31B, SERPINC1, SERPIND1, SERPINF1, SFN, SFTPB, SLC17A9, SLC18A3, SLC38A5, SLC5A8, SLN, SOCS1, SPACA6, SPINK1, SPINK13, SRPX2, SST, ST8SIA6, SYCE1L, SYT9, SYTL1, TBC1D10C, TF, TMEM158, TMEM174, TNFRSF18, TNFRSF25, TNFSF14, TNNT1, TNNT3, TPSG1, TRIM54, TTLL3, TTR, UBE2C, UCN, VAMP1, VIL1, VSTM2L, VTN, WFDC5, YJEFN3, ZAP70, ZNF366, ZNF683, ZNF692

Column: 7219794.f8.docx-0-Node2
Caption: Table S3: the lncRNAs, miRNAs, and mRNAs used for construction for ceRNA network  Click here for additional data file
Genes (206): ADAMTS14, AGAP9, AIRE, AK5, ANKRD63, AQP9, ARHGAP33, ARHGAP5, ASIC1, ATP2A1, BAAT, BASP1, BPY2C, BRINP2, BTBD18, CA10, CALN1, CASR, CCDC144A, CCL20, CCNL2, CDKN2A, CELSR3, CENPT, CHAC1, CHRM3, CHRNA4, CIDEC, CILP, CLDN19, CLIC5, CLSTN2, CLVS2, CNGB1, CNTN3, COL19A1, COL1A1, CPA4, CRYGN, CUBN, CXCL1, CXCL3, CYP1A2, CYP2C9, DGKI, DMRT3, DNAAF19, EDAR, EGR1, EML5, ENTHD1, F3, FAM193B, FAM47E-STBD1, FBXO40, FCRL2, FKBP2, FLNC, FLRT3, FOSB, FREM2, FRMD7, FST, GABRB3, GAD1, GALNTL6, GFPT2, GLRA2, GMNC, GNRH1, GNRHR, GOLGA8A, GOLGA8B, GPR173, GPR78, GPRC5A, GRHL3, GRM5, HAVCR1, HCN2, HJURP, HPX, HRK, HTR1E, HTR3A, IFIT1B, IGF2BP2, IGFBP1, IGFN1, IGSF23, IL11, ITIH2, KCNIP1, KCNJ1, KCNN4, KCNV1, KIF18B, KLF17, KLHL11, KLK2, KRTAP24-1, KRTAP4-1, KRTAP5-9, LCE1A, LHX8, LIPI, LIX1, LRP2, LRRC55, LRRTM2, LTB4R, LUC7L, MAB21L2, MAPK8IP3, MCIDAS, MFSD2A, MLLT11, MMP13, MXD3, NBEAL1, NFKBIZ, NIPAL4, NOL12, NOL4, NOS1, NOTUM, NPHS2, NTNG2, OCLN, OLFM4, OLIG1, PABPC1L, PABPC1L2A, PABPC1L2B, PABPN1, PARP15, PASD1, PATE1, PAX3, PCDHGA9, PI15, PITX1, PITX2, PLCXD3, PLEKHS1, PLG, PLXNB3, PON1, PPP1R1A, PPP2R2C, PRG4, PRKCG, PRRT2, PTK6, RAC3, RAPH1, RCN3, REEP2, RHPN1, RIMBP2, RNF207, RTBDN, SACK1A, SALL4, SAPCD1, SERPINA3, SERPINE1, SFTPB, SHOX2, SHPRH, SLC12A1, SLC25A21, SLC4A10, SLC5A8, SMPX, SOCS1, SOST, SOX2, SOX21, SPEG, SPMIP2, STMN2, STRA6, STX1A, SYT10, SYT16, TACR3, TMEM132D, TMEM74B, TMPRSS11F, TNFSF14, TRIM49C, TRIM63, TRIM72, TRIM74, TUBB3, UNC13C, USH1G, VAMP1, YBX2, ZBTB20, ZNF366, ZNF460, ZNF692, ZNF728, ZPBP2

Column: 7219794.f1.docx-0-Cuproptosis-related_gene
Caption: Table S1: a list of cuproptosis-related genes  Click here for additional data file
Genes (19): ATP7A, ATP7B, CDKN2A, DBT, DLAT, DLD, DLST, FDX1, GCSH, GLS, LIAS, LIPT1, LIPT2, MTF1, NFE2L2, NLRP3, PDHA1, PDHB, SLC31A1
